Paper: PMC12409802
Source: Rummagene, which extracts columns of genes from supplementary tables. Genes are given as human symbols even where the study used another organism, and not in the table's order.

Column: mmc1.docx-0-A_COMMON_UPREGULATED_GENES_2
Genes (133): TNFSF9, PC, GPRC5D, FLACC1, AFG2A, OSBPL5, SLC35D2, CSRNP1, HAO2, NFKBIZ, GCM1, HOOK1, MRC1, TMEM26, RNF19B, CETP, MILR1, INPP5D, FSIP1, MYO3B, ENPP2, CCDC73, DENND3, PPP1R1C, FAM209A, ERG, CDKL2, TXNDC2, SPDYA, GPBP1, KAT6B, ACSS2, SNAI1, NR4A3, H3C13, CHST11, OR2K2, BCHE, WDPCP, MCOLN3, RTN4, LMNTD1, GJB7, NR4A2, ZNF98, CCDC81, CYP2C18, VN1R1, TMPRSS11D, ICAM1, PNRC1, KLHL24, ABHD3, ZNF454, BLCAP, DDIT3, USP34, TPH1, GARIN1B, CCNG2, MXD1, WDR37, CFAP251, HEXIM1, CARHSP1, CLK4, PIK3R1, RPL7A, CXCR4, FBXW10B, SLC16A1, UNC13A, AHNAK, JAM2, PIERCE2, POLE, TNFAIP3, MS4A4E, PYGM, ATP11A, SWT1, LRRC43, TNFRSF11A, NFKBIA, HCAR3, ELSPBP1, CPNE7, LDHC, CLK1, C1QTNF3, ACOT12, PIK3R3, CYP2C8, AMPD1, ZDHHC11, TGM4, ERRFI1, YPEL5, TSGA10, TBX15, LAT, GADD45B, HORMAD2, ATP6V1D, CEMIP2, TRPV3, RASA4, UVRAG, GPR83, HCLS1, H2AC4, PPP1R10, FBXO40, RAPH1, SIGLEC15, WDR49, CTHRC1, HMBS, PLEKHA6, IL12RB2, CATSPERB, ADM, PPP1R36, HBP1, DUSP16, CFAP206, DCUN1D4, ZNF432, SLC6A13, PDXDC1, MFSD11, LSMEM1, COCH

Column: mmc1.docx-1-B_COMMON_DOWNREGULATED_GENES_2
Genes (166): ZBTB39, COPZ1, DNPEP, HOXA7, COLEC12, PPIF, DCXR, DAZAP2, ZNF17, RPP21, SMARCE1, GPR157, BBS10, ZNF35, BCS1L, RRP36, XTBD1, MRPL58, STPG1, ZBTB9, CEP19, VTI1B, TSTD2, AJUBA, ABCF2, DYNC2I2, ARHGEF39, ZSWIM1, PTPA, TNKS, RNF125, WDR3, SRSF1, RPS6KB1, SMIM12, MKRN2, TRAPPC4, NCBP2, RNASEH1, GPATCH2L, CENATAC, TOMM22, PRKAA2, KNOP1, GATD1, DIXDC1, DCTN5, ZNF391, NAAA, TTI1, DHX57, MRM2, CHLSN, KIAA0040, FAM50A, ZFP30, TRAPPC1, PIN1, TUBB6, PLEKHA7, SMG8, GEMIN5, TSPYL4, TUBGCP3, TRMT2A, CYB5R5, SLC25A39, LRRC3, ACOT2, CSTF2, TMEM205, DFFB, CBR1, HASPIN, RPIA, CEP85, GINS1, RNF41, AP3M1, ZNF512, EXOSC2, MMACHC, MED20, EXOC3, ZNF530, CDC23, ALDH3A2, FIG4, EIF2AK4, DHRS13, CCDC71, GPT2, MRPS12, OPHN1, ZNF780A, TMEM97, SRP54, MRPS34, ZNF175, SF3A3, SDR39U1, MPI, CCND3, NOP16, VIPAS39, PGAM1, RAB11A, COA3, CHMP2A, MORN4, SMAP2, PMVK, ADAM23, LSM4, KCTD20, TRIM32, PUS3, CREBZF, POLR1C, OGA, USP28, DARS2, SPRTN, HSDL1, QNG1, DNAJC7, EPS8, ZNF343, CERS5, SAMD1, ZNF268, DNTTIP1, RBMX2, BEX2, PARP8, CHCHD4, ARL4C, DNAAF10, ATXN7L3B, UTP23, GDAP1, ZNF232, RAB15, CDCA7L, RAB11FIP1, MTX3, ZNF223, TM9SF1, QDPR, EI24, NHLRC2, TMED4, SPRYD4, TMEM177, PHF23, ANTKMT, H3C15, CCND2, TIMMDC1, WRNIP1, KBTBD6, HECTD3, SIX1, TERF2IP, NUDT3, ETFDH
